Paper: PMC12405119
Source: Rummagene, which extracts columns of genes from supplementary tables. Genes are given as human symbols even where the study used another organism, and not in the table's order.

Column: 12672_2025_3509_MOESM1_ESM.xlsx-Supplementary_Table_1-Supplementary_Table_1_Univariviate_Cox_regression_analysis_of_MRDEGs
Genes (48): AASS, ABAT, ABCA6, ABCB4, ACACB, ACADSB, ACOX2, ACSL1, ALDH6A1, AOX1, ARG1, ASPA, BHMT, CPS1, CTH, CYP1A2, CYP2C19, CYP2C8, CYP39A1, CYP4F2, CYP4F3, DHTKD1, EHHADH, ENPP1, EPHX2, ETFDH, FMO3, FMO5, G6PC1, GATM, GBA3, GCNT3, GSTP1, GYS2, ITPR3, NAT2, NQO1, OTC, PHYH, PIPOX, RBKS, SLC10A1, SLC27A2, SLC2A2, SLC38A4, SLC47A1, SLCO1B1, TF
